Paper: PMC12344074
Gene lists read by software from the paper's tables and supplementary files (Rummagene). Names were converted to human gene symbols, whatever the organism studied; row order is not kept.

Column: 12672_2025_2529_MOESM2_ESM.docx-0-
Genes (8): KRT14 TP63 KRT16 KRT6B KRT17 TRIM29 KRT6A KRT5
